Paper: PMC4370694
Gene lists read by software from the paper's tables and supplementary files (Rummagene). Names were converted to human gene symbols, whatever the organism studied; row order is not kept.

Column: pone.0120545.s004.xls-TableS1-Unnamed_9
Caption: 4,285 CpG sites from these two cell lines were commonly hypomethylated (delta-beta < -0.2) (**S1 Table**)  List of 4,285 CpG sites that were hypomethylated (delta-beta < -0.2) in zebularine-treated TFK1 and HuCCT1 cells.(XLS)  Click here for additional data file
Genes (1215): PTDSS2, SHPK, TMEM185B, CELF6, TTC24, HOXA9, GJD2, TONSL, QRICH2, FOXK1, ARMC3, FAM20C, CCZ1B, VASH1, AHRR, ATP6V1B2, COPS9, SLC25A29, MAP7D1, FLII, LOC728743, SLFN12L, FOXD4L3, POTEM, LMF1, ADAMTS18, SNTG2, USP49, CNIH3, ADGRD2, SPTBN4, QTGAL, CLMP, CARD11, KIF26A, HLX, LAMA5, LRGUK, FCGBP, ZNF79, GTPBP4, HECW1, CDH13, IKZF1, HSPG2, CLRN2, PIK3R5, CCDC40, APOA4, AMDHD1, MAP3K14, SLC6A18, AMFR, WDR20, TMEM52B, EHMT1, HELZ, REXO1, ZFR2, TBC1D22A, ADARB2, ZNF668, CILP2, RAI1, ADAMTS17, OTX2, PCDHB9, HOXA7, CES4A, LEP, PLCB3, NOTCH1, WNT6, PRKCQ, PSMC2, INHBB, ING5, MCOLN1, GATAD2A, NTN1, FOXD3, AGMO, CHCHD6, CCK, EBF3, RHPN1, HS3ST3A1, GET4, ZIC1, BCAR3, ZNF697, NGFR, SNX29, DMRT1, MYO7B, NIFK, TTBK1, ERI3, GPR143, CHRD, CLPTM1L, SNX32, SP9, MYH10, TBCD, DENND1C, LAMP1, ELOVL4, GPR45, HIC2, PITPNM2, CASTOR2, DIP2C, NRROS, STK40, PTPRCAP, MRGBP, CIART, PAPLN, KLHDC7A, TRRAP, FAM135B, MAPRE1, BHLHA15, SIM1, TNFRSF1A, SLC1A2, CFAP74, SLC6A7, SHROOM1, HK2, CFAP100, CEP104, HAPLN3, MAST3, NEFH, CRYL1, CHRNA4, DENND4C, EBF2, ADGB, FUCA2, ALYREF, FOXI3, B3GNT3, COA8, AMH, WDR45B, HOXD11, ANO7, OAF, EMX1, IRGQ, NUP93, GJA4, ZKSCAN7, IFT140, ZNF677, ZNF768, SSTR4, ISL2, TCERG1L, VSTM2B, GATAD1, AGAP4, DYNLT4, KIF24, TNRC18, ACTL9, HS3ST2, RCBTB2, SLC2A8, CLEC3B, STIM1, RADIL, ADGRD1, SHISA7, UNC5A, MXRA5, IQGAP3, PAK2, CNR2, KCNK15, BFSP2, SOX17, FILIP1, WNT3, NEURL1B, EHD2, SOX1, RIN3, PGR, GRIN2C, DDAH2, UNCX, MYO10, TPPP, PRKCZ, B4GALNT3, SYT6, ZBTB46, KDM4B, NKX2-4, SLC6A11, JPH1, SCRT2, GAL3ST3, ZNF324B, RXFP3, ADCY3, MOS, FGD1, ZBTB2, TTC22, MYH7B, GRTP1, IGF1R, RCSD1, ERN1, UBAC1, CHST15, BAIAP2L1, KCNN2, FGF18, FAM90A1, ZFAND2A, TCF25, TBX4, NKX2-8, DPF3, VIPR2, FOXG1, TLL2, GPATCH8, BAHCC1, DOC2B, LHCGR, PLXNA2, GPR20, ALPP, UVRAG, CELSR1, CLYBL, HECTD4, ZSCAN1, PCDHB3, ANKFY1, GLB1L2, BCAT1, LRRC14B, GGT7, GATA6, CAPZB, NECTIN1, CNPY1, C1orf159, ASPNAT, ZNF784, FBRS, FER1L5, EMILIN3, POU3F1, PCDHB2, OOEP, TGM6, NR2F1, WNT4, TLX2, FA2H, GJB4, SPACA1, HOXB3, KLF15, ANKH, ZFP3, PCDHB15, ESYT2, TMEM43, PANK4, CLASRP, SPPL3, TP73, KCNJ9, HELZ2, CD2AP, COL9A3, ZBTB42, JSRP1, LMX1B, RNASEH2B, GABRD, TBC1D16, TBC1D4, ZNF362, PLXNA1, CENPF, SH2B3, GBX2, SLC25A2, C1QTNF8, POU4F1, POLE, CACNG2, ARHGAP20, CR1L, KCNH3, DMRTA2, POM121C, SH2B2, POU3F3, GDNF, MTHFD1, DCUN1D2, KIF1B, LRRK1, TANC2, SLC44A4, CUEDC1, ZNF592, NAT14, GRAMD1B, TBX2, ANKLE2, PDGFRB, TFAP2A, GRM3, TMEM268, MRPL23, PARD3, CYP26B1, ACTC1, HIPK4, ESPNL, DHX58, GPR132, ADCYAP1R1, NEURL3, TVP23A, METRNL, RBPJL, GGTLC1, LPCAT1, SORL1, JAKMIP1, ZNF141, MMP28, ASB2, PCNX1, NEUROD2, IL17RA, TMEM229B, DNAJB13, SLC2A14, FBN1, UNC13D, NELFCD, HCFC1, KLHL35, MEI1, LRRC47, TRIO, WDR27, EPOP, RAB40B, NCAPG2, TTC7B, ONECUT3, ZBTB12, GRIK3, TIE1, GFRA3, FAAP20, FAM184B, TFAP2E, CELA1, SLC6A19, C1orf35, GDF7, IGSF21, KIF1A, ESAM, MSANTD1, HORMAD1, SPTBN2, INSL3, ST6GALNAC5, PDX1, INPP5A, ZCCHC14, SPNS2, FAM171A2, HGS, FOXC2, RPRD2, MAPK8IP1, MYOD1, ARHGEF10, CCDC17, CCND1, FBRSL1, PCGF3, SLC9A3, RNF144A, FZD2, ZNF582, PEX5L, RTP2, INTS11, NKX2-2, WDR37, WSCD2, CHST12, EPPK1, IRF9, PRCD, BNC1, PITX1, LRP5, ERICH1, CHST7, GPR26, HOXC12, DRD4, CHST5, RRM2, WNT11, HOXB4, SPIRE2, OSR1, ADAMTS16, POU2F3, MAN2B2, UCKL1, ABCA13, FUT1, ADAM23, AGRN, NCAM2, RAB40C, ALK, EPB41L3, PHETA1, COL23A1, GLDN, CCDC167, FAT1, PFKP, MYOM3, TECTA, DVL1, BNIP2, AP5S1, LRRC8E, FAM50B, CD22, SLC4A11, SPATA16, CERK, EXOC2, INTS1, GPSM1, FAM228A, KANSL1, DHX37, ZNF764, LRFN3, DGKQ, LIMD2, C7orf57, AATF, PTH2, CHD5, HOXD9, SLC32A1, ILDR2, PHOX2B, SH3PXD2B, SMCO1, ALX4, NAA15, KCNG4, CCDC85C, FARP1, PLPP4, KCNK3, FMN2, USP7, DNAH17, TCHH, DENND1A, RIN1, NKX6-2, IGSF9B, MSI1, CLMN, HSF1, TFAP2B, SRCIN1, B3GNT6, CBFA2T3, GTSF1, ZNF354C, SS18L1, SACK1H, UVSSA, NAALADL2, TRMT61A, KIR3DL2, PRMT8, SLC4A2, CIT, SDK1, UST, CRTAC1, ZNF618, GFPT2, BHLHA9, MB21D2, PLPPR3, ANKRD9, PRKAG2, WRAP73, NKX1-2, CTU1, EXOC3L2, DHX8, TMEM151B, NDUFAF1, NOP14, CAVIN2, MTCL2, PBX1, UBE2QL1, WNK4, ATP4A, CPSF1, ADAMTS8, GALR2, VSTM2A, FCHSD1, CELSR2, VPS37B, MACROH2A2, RTN1, CRB2, PCNX2, TBC1D24, CRAMP1, CSNK2B, ANTXR2, ITGA9, PDCD1, ZFPM1, ETV6, CRHR2, ROBO3, RASL10B, DNAAF5, PHOX2A, DSCAML1, TEX29, RIPK1, USP35, CXXC5, SOST, KLHDC4, NOS2, PSMF1, DRC7, BCL6B, SLC9D1, KCNS1, MINAR1, SCT, HOXC13, CHRNB2, BRD4, KLHL18, PCDHB16, DBX1, C1QL1, SPEG, IL16, LASP1, CDT1, DNAI2, FIS1, ACTN3, ZNF787, ZIC5, GCFC2, MYBPC3, SLC12A7, HOXA5, PCDHB12, FAM78B, PRLH, POTEH, MSI2, MYO1F, MTNR1B, ZNF282, STAB1, GJB2, GEMIN4, HIP1, CYP2D7, MVD, ZNF718, RPS23, PCSK4, STK32B, MYT1L, GALNT2, PRDM11, SPOCK1, PTH1R, ASB18, ALDH1L1, DLEU7, HOXD13, SHISA6, MFHAS1, PLEKHH3, CSPG4, MMP21, RASAL1, OVOL1, TPCN2, EIPR1, FOXL2NB, TIMP2, LONP1, CLPB, LRRC14, DOC2A, ASPSCR1, ATP2C2, MAP7, ZNF471, ASCL1, AKAP1, CHUK, RER1, FAM120B, HOXA6, SAXO5, MAPK15, ZC3H3, MACROD1, PLVAP, FAM163A, APC2, KCNQ3, CCDC127, NLRP4, DOCK6, BATF, CAPS2, LMO1, POTEC, EDAR, RXRB, MPHOSPH8, PIP5K1C, RUNX1, ZIC3, PDE1C, TMEM250, FBXO31, PPP1R13B, RSPH9, ATP9B, GJA8, HERC2, VARS1, SECTM1, EN1, DPPA5, CBLN4, NTF3, BHLHE23, ZNF275, DLL1, GLOD4, HOXA4, LPL, OTP, EEF2, EXOC3L4, MAEL, USP43, LIPC, SLC6A3, NKAPL, ANK1, RAB37, ZNF326, NMRK2, ZZEF1, VSNL1, ABCC5, CYP2F1, LRRC4B, ESYT3, KCNE4, ZBTB7C, KCNS2, PAQR9, OGFR, ELFN1, RALGAPA2, ATG2B, PNLDC1, DNAH2, BDKRB1, SYCN, DBN1, MMP24, ZNF574, TNS3, CEP15, ADRA2C, MYLK4, LRRC37A3, ZNF202, SLC25A31, DNAJC5, SMUG1, BHLHE22, TRAPPC12, SLC26A1, FASN, IGDCC4, TUBGCP3, SIN3B, XAB2, SH2D3A, CCDC3, PCSK1N, CNTNAP1, STK10, SDK2, RBM14, TUBGCP2, C5orf58, PEX7, CCM2L, UBIAD1, CDC42BPG, ZNF444, WNT7A, DLGAP3, SHANK1, ELAVL1, NRBP2, CAPN1, ECE1, DOK2, GDF6, KCNJ12, TMEM175, PPP1R27, ST14, EXOSC2, KIF19, TRPM2, SEC16A, AXIN2, STXBP6, IRX1, NADSYN1, ATP1B2, CAMTA1, AACS, APPBP2, NXN, S1PR4, CACNG8, PPP1R3G, RGS6, EFCC1, PRKD1, TEKTL1, SPMIP7, PCDHB4, SDHA, APBA3, MAN2A2, MTG1, PCDHB6, PEX14, PLK5, PAX6, ADGRA1, KIF26B, KCNK13, EGR3, TBCB, SIRT7, ALPI, TMEM151A, KLHL21, SKI, MYORG, TWIST1, ZNF341, ZNF609, CDYL2, TLR9, TBX15, TRIM56, CYP2E1, HSPA4, MORN1, CAVIN1, XKR7, JPH2, LMTK1, CRISPLD1, GPR83, NOC2L, SCN8A, CHERP, VAX2, GAK, WNT5A, SART1, ARAP1, CCDC88C, SYNJ2, SAFB, NEU2, USP2, HLA-DOA, SYT7, IGHMBP2, MAPK4, D2HGDH, C5orf15, CCKBR, ACKR3, KCNT1, GALNT11, SOWAHA, ARSI, GHR, USP22, LRP1, TOR3A, ANKRD13B, THBS2, PCDHB7, DENND3, RSPH1, NR1H2, MUC5B, SEC31B, TYRO3, HAS1, ANO9, HOXD8, PRPS1L1, GOLGA3, MEX3B, SRM, ITPRIP, PXDN, RBM20, CDH4, RPH3AL, TSHZ3, SLC49A3, KNOP1, TAS1R2, GALNT9, NPFFR1, MCCC1, TSNARE1, KCNJ5, STK32C, MEGF6, WNT3A, SNX8, IL17D, SORCS2, P4HA3, KIFC1, GPR4, EEF1A2, ARMH1, MTOR, SLC8A2, GARIN2, YIPF2, SPDYE5, SALL3, FAM53B, SLC15A4, METTL22, CNGB1, ITPKA, GALNT17, TRIM9, RASGRF2, PRR19, AGAP3, FMNL1, GALNT18, CTPS1, THOC3, GNMT, CHRNA10, ABHD16B, ESRRA, SULT4A1, GNG7, FSTL4, ADAMTSL3, CYFIP1, ATF2, NINJ2, TMEM88, ZMIZ1, SOX11, KCNA4, SCAF1, SH3BP4, SPDYE6, CCDC8, NMUR1, INA, YPEL2, CPXM2, SFSWAP, EVX2, CHMP6, ZBTB48, SND1, TLX3, SRSF12, OTOP1, KNDC1, LHX1, TMEM240, DNAH10, SV2C, ZNF747, AQP1, SCRT1, XXYLT1, EFNA2, RNF40, TRIM62, ZNF783, TRIM15, KBTBD11, EPAS1, CTNND2, GPR35, WDR97, MRGPRX1, KCNF1, LMX1A, SNED1, NEURL1, HS6ST1, TMEM184A, HBM, ACTN2, GUCA1A, MEOX2, KLHL29, LRP3, CELSR3, HOXC9, PRR23C, CKB, SLC7A14, TINCR, NAGPA, IQSEC1, SATB2, CHRNA2, MT3, TRIM59, ZSCAN23, MCPH1, ANKRD11, LRFN1, JAKMIP3, NRIP3, SNAP47, ZNF148, SCUBE1, SPRED3, SFRP1, MTF1, TOPAZ1, AOPEP, CSRNP1, PI16, CPLX1, TBR1, CARS2, HTRA1, ZFYVE21, SAFB2, EP400, PCNT, WNK2, LMAN2, ANKS3, KCNG1, LVRN, VAV1, DES, SKIC2, AP5Z1, FAM120A, TBKBP1, GPRIN2, PRR23A, CEP72, ECHS1, CYP26C1, PLXND1, LEFTY1, CDH23, TAS1R3, EEFSEC, MMP2, BARHL2, FZD9, PDE11A, ULBP1, SLC46A2, GPC1, ZAP70, COL4A2, MREG, ZC3H13, RETN, BRD1, MICALL2, NRN1, NMT1, COL6A6, ZFP41, POP7, RFX1, SPON1, NCLN, TRPM4, SHANK3, COL14A1, SAC3D1, NDUFS6, ARVCF, NAXD, GREB1, PDIA4, CDC42BPB, KPTN, PACSIN1, SHANK2, ETS2, KCNA3, ANKRD30B, LPIN1, PACS1, PLXNC1, GPR12, FAM43B, ENGASE, B4GALNT1, KCND1, ZNF517, PRSS38, ZFYVE28, COTL1, NTSR2, TNFAIP2, DTX1, CDC37, KDR, MCM2, COL5A1, TENT5B, LYPD5, FSCN1, TEKT3, AVP, CBX2, LBX1, SRRM4, BFAR, HOXA2, FAM53A, BARD1, TENM4, MTNR1A, DACT2, NOBOX, FADD, ADRB3, HERC5, FBN3, CCND2, OTUD7A, ZSWIM4, ARMC9, ABHD8, PLEKHG3, CHST3, ACAP3, TOR4A, TTYH3, SLC35E2B, GRIN2B, E2F1, PPP1R16B, NPHP4, GLI2, HDAC4, MEIS1, PCNX3, GTF2IRD2B, FOXE3, RNPEPL1, GRIP1, USP42, MRGPRX3, USP36, SSC5D, APCDD1L, CCDC12, EPHB4, NTPCR, LOC728392, PIF1, RASD2, CNIH2, FOXK2, CD300A, HEPACAM, SARM1, TRIM58, OPCML, TRIM65, SLC43A2, PRPF8, TMPRSS6, RBFOX3, ADCY8, BMP8B, EVPL, MRPL12, RUVBL1, NKD2, GAL3ST1, C1QTNF4, PTPRE, CBX6, DHRS12, CROCC, CCBE1, SYNDIG1L, SLC1A7, SGTA, MAP2K2, C1QL2, PRR14L, KCNN1, FAP, TCF15, EIF4A3, GLT8D2, NKX2-6, ANKRD44, KAT6B, PLEKHA7, GCM2, DGKI, ADCK5, DFFB, CUX2, SBK1, CHST13, DLK1, COQ8A, MON1B, CLCN6, CHMP4B, MLLT1, ARMCX1, ZNF672, NKPD1, HAND1, KRT34, SETD1B, IGDCC3, TOLLIP, RBM46, COMP, MTA1, ACAT1, RASA3, OSBPL7, PCDHB10, TAF4, AIFM2, DYNC1H1, LENG8, ARL8A

Column: pone.0120545.s007.xls-TableS4-S4_Table_list_of_31_genes_categorized_in_Wnt_signaling_pathway_and_included_among_the_2_102_genes_hosting_3_309_hypomethylated_CpG_sites
Caption: hypomethylated CpG sites, only seven genes contained hypomethylated CpG sites at their pTSS regions (**S4 Table**)  List of 31 genes categorized in "Wnt signaling pathway" and included among the 2,102 genes hosting 3,309 hypomethylated CpG sites.(XLS)  Click here for additional data file
Genes (31): PLCB3, WNT2, WNT7A, AXIN2, RUVBL1, CCND1, PPP2R5C, WNT4, FZD2, NFATC1, NKD2, CTBP1, LRP5, CSNK2B, CCND2, AXIN1, WNT3, DVL1, SFRP1, FZD10, CTBP2, WNT5B, WNT11, CAMK2B, WNT5A, WNT3A, CAMK2G, FZD9, CREBBP, DKK2, APC2
